Source: Rummagene, which extracts columns of genes from supplementary tables. Genes are given as human symbols even where the study used another organism, and not in the table's order.

Genes (969): FEM1C, OSR1, MANSC1, C21orf91, TNFSF15, MMP13, APOL6, ZDBF2, STRADB, APOE, COL4A1, SPCS3, SLC41A1, MOB3B, PARP15, SLFN5, ATG12, NIPAL2, NNT, FPR2, FMN1, PRICKLE2, PRLR, SRPX, STC1, RASGRF1, CACNA1A, SPARC, PBX1, AKR1C3, SERPINA1, FAM8A1, SACM1L, THBS1, NFATC4, KLHL8, CD22, IFNAR2, PABIR2, FRS2, SH3PXD2A, PIGS, COL6A3, AKR1C1, UBR7, GSG1, RHOJ, TMEM131L, SH2D1B, CPNE8, KITLG, CCNE2, MALT1, MECOM, DESI2, NFKBIZ, VEPH1, KBTBD8, FLRT2, MOK, CLDN11, SLC20A1, RAB8B, RAPH1, PPP2R3A, CLK4, SLC7A7, PHKA1, MMP9, FASTKD3, IL6ST, PRSS22, CAPN15, CHAF1B, MTMR9, BICC1, KIF3A, ACSL5, IL24, LAMC2, CA12, METAP1, HADH, TRUB1, RBBP8, CCDC169, PLXNC1, STK36, B4GALT5, GRAMD1B, GBP3, CD276, CYP27B1, SOCS2, MTNAP1, RDH10, EVA1C, GPCPD1, NCOR2, HAS2, FBN1, CSRNP3, TTC14, GGA2, SLC31A1, PLD6, PIK3CG, BMERB1, PATL1, HIVEP3, MYLK, TANC2, RAP2C, KCTD1, ABCC9, GBP1, IL31RA, MAMLD1, F2RL3, RAB38, HOMER1, C3, PIK3R1, FBXO28, MUC5AC, SPOCK1, TRIM34, SHOX2, TET1, SACK1A, HSD17B2, NUPR1, SOAT1, TENM2, RFX7, MILR1, ELL2, SLC2A5, REC8, CSNK1G1, DUSP4, SHROOM1, LPXN, FOSL1, DDX60L, LGR5, WIPF1, STEAP1, CCDC80, ZNF789, CSF1R, HTR7, SCN3A, NREP, ADAMTS15, PLAGL2, SCARF1, TLN1, ZNF251, CHD9, ACP7, MAN1A1, RNF38, SRD5A3, TENM4, PDZD8, MYSM1, ZNF783, PSD3, SPN, RASAL2, LMTK2, PCNP, TET2, KLHL23, TMEM156, H2BC21, MIB1, ZNF714, MERTK, SERPING1, ZBTB39, B4GALT6, CCDC82, TFPI, WNT5A, NLRP3, TIMP3, PLA2G4A, SIX4, TIE1, ZNF213, CIITA, EPSTI1, PDP1, SNX16, COXFA4L3, PAPPA, CRYBG3, CHAMP1, USP45, HOXB6, MUC5B, CPOX, LRIF1, PRKCA, GLS, TLCD5, FOXRED2, NIPA2, CHRDL1, TMPPE, XDH, TBC1D9, PPL, LRRC8B, GPR85, TIA1, DAW1, MYO1B, PABPC1L, APOLD1, STS, ZEB2, BACH2, PIEZO2, PAN3, DSC2, DENND2A, GULP1, AMER1, CATSPERT, MLH3, FOS, SLC16A6, C5orf34, SIPA1L3, KCNK2, KDM2A, IFFO2, USP53, SLAIN2, IFI44L, SERPINB2, TAB3, BHLHE41, COCH, GBP4, HIPK2, HAS3, ARMCX4, ATL1, RAD54B, SNAI2, FAM13B, ECHDC3, LENG8, PCDH9, FZD8, RASSF8, SKA3, APCDD1L, BORCS7, IL20RB, LRRC58, QSER1, PTPRS, NDOR1, PGCKA1, PDLIM5, SUPT16H, SPRY2, TGFBR1, CILK1, ASGR1, PITPNM2, LITAF, CMKLR2, PITPNB, PYGO1, PCDH18, FBXL17, VWA8, TRPM7, FYB1, CHSY1, BACE1, EMP1, YAP1, ADAMTSL1, TSPYL5, NOX5, KCTD12, GPR19, CREBZF, ASB13, CST7, SP140, RASA2, TBL1X, IL12A, RAI14, TSPAN4, FAM169A, IRAK3, ARL10, IFT172, EDEM3, EFNB2, HK2, PTGER4, PTPRH, C1GALT1, LEPR, WT1, SOS1, ZNF354C, USP36, IGFN1, SLIT2, ARSK, B3GALT5, NUP153, RGS4, SLC44A1, RGS17, ENPP2, AMD1, INSYN2A, TNS1, JPH1, PRR14L, SEMA3E, CD38, MARCHF6, FGF13, RAVER1, JAG1, KIRREL1, GIT1, SEMA3A, SLC7A2, DICER1, CACNG8, SATB2, PLPP3, DDX21, ZNF761, MAP2, KLHL42, MRNIP, SCN2A, SEMA7A, POC1B, PTGES, CAMSAP2, FOXM1, PDLIM3, OSBPL6, PECAM1, VCL, TRIM22, ZDHHC20, RBM15, PLCE1, KIAA1549, NAT1, OSBPL1A, FSTL1, SUCO, FZD1, AHRR, MAST2, NFIL3, CCR1, CXCL8, SLC7A5, FLVCR2, PAM16, SRRM1, NOL6, MYO6, CRISPLD1, EMB, SERPINE1, NPAS2, CFAP44, DOCK10, COL17A1, PHC1, GPR75, TEX10, LIMA1, DISP2, BLTP3B, SLC12A8, FOXO3, BRIP1, STRADA, SSPN, HBEGF, TMEM87B, CAPN5, AMOT, TMEM236, MED14, SLC5A6, FBXO32, NUP54, ZNF785, MBNL3, TRPV1, NRG1, ME3, DRC8, SORBS2, SLC38A4, NKTR, ZNF362, TMPRSS2, RAB11FIP2, GFPT2, TAGLN3, PRDM8, KYNU, CD96, RAB5C, TRPS1, UGGT1, FHOD3, DROSHA, PLEKHS1, PRICKLE1, SELENON, NAA25, TMCO4, C6orf132, ARNT2, CNTNAP3, GEMIN5, EIF2AK3, ABI3, SYTL3, SNTB2, GLI2, HLA-DRA, WNK3, PTGS2, RARB, ZC3H12C, SLC11A2, ALKBH1, ZNRF3, PDE4D, PPP3R1, LOX, CASP7, ELK3, FGF1, SH3RF1, COL5A2, ZNF805, SREK1, CCDC14, KIF23, PHC3, CMKLR1, MYPN, ANKRD33B, HECW2, PKD2, KLHL3, GSTM2, WDR36, SFXN3, FHDC1, ZGRF1, RAD54L, LTBP1, ZNF608, FRMD4B, PPAT, RMI1, SETBP1, UBAP2, QRICH2, AP4S1, ZBTB2, GZMA, OSBPL10, ZNF281, NOTCH3, MMD, TAGLN, GPR39, PPARG, SMCO4, EREG, LIFR, IL1R1, MYH15, EYA4, MPHOSPH6, ENC1, NEK6, TRIB2, MAML2, ARHGAP30, SLC26A2, CEMIP, CEP250, CHST4, ZNF117, ABCA13, ARSI, C1S, ZNF586, RGL1, ABHD2, NGFR, LDB2, ATP2B1, SHANK1, PTPRJ, CCNJ, CYGB, PHETA2, GALNT3, INSYN2B, SLC44A5, C15orf61, TMEM183A, CAVIN2, JAK2, CDCP1, ADAMTS1, HMG20A, TMTC1, SYT1, SLC40A1, SCART1, FMNL2, LIN7C, PRKRA, NECTIN3, TXNIP, SMPDL3B, PIP4K2A, TPD52L1, CYP1B1, SPATA2, TGFBR2, TET3, ICAM2, PURA, S1PR3, G3BP2, HPCAL1, NAV1, TMC5, GRIK2, NYNRIN, SLC4A4, SUZ12, PUS7L, YJEFN3, SERPINB7, MCM8, SKIC3, GOLPH3L, YRDC, FKBP7, IL1A, NR6A1, FABP5, ZNF532, STARD8, EARS2, TENT5A, PLXNA4, DDX17, ITGA2, CSRNP2, SHISA2, LRRK1, TOPBP1, HEATR5A, IL1B, NOS3, BLOC1S6, B3GNT5, PDE4B, AGMAT, TSC22D1, GINM1, ATP6V0E1, AREG, RAPGEF6, ARK2N, ATG101, STARD13, DNAJC6, KANK1, PXK, TRERF1, FLNC, DIS3L, DENND5B, ADGRL3, RASSF5, SCG2, ENPP1, SFR1, CPNE3, SPRY1, ADAMTS9, PHLDA1, MOV10, AFF4, WWC2, MINAR1, NHS, MMP16, NMU, GREB1, WASF1, CD74, STK26, SLC9A7, COL15A1, PTPN13, MMP3, PPARD, CTSS, ANXA10, ADD3, SLAMF7, PRELID3B, ZC2HC1A, SLC16A4, NECAP1, S1PR1, SYT16, C10orf90, SEC61A2, ABCC2, ENOX1, METTL8, ADGRF5, MAT2A, ZFP1, BRSK1, PIP4K2B, SMC5, USP6NL, CTSW, PAK6, DCP1A, CCNYL1, ANKRD12, PABPC4L, MYL1, CDC23, FAM13C, PSD4, ADAMTS3, NT5E, SLC16A7, FBXL3, SYNE3, DSEL, CHST3, SH3PXD2B, ARHGAP32, SPEG, NRAS, NSUN7, DIPK2A, CLDN2, TMEM185A, FAM161A, ZNF611, ARHGAP21, S100A2, AKAP13, OTUB2, MAP4K4, FLRT3, LYN, TRABD2A, CIRBP, ACTG2, AVPR2, RYBP, KIAA1217, CRISPLD2, DPY19L4, TIMP2, CX3CL1, KCNJ8, NAV3, SH3TC2, CDH18, NFATC3, CLSPN, MEF2A, SGTB, PPIP5K2, TCOF1, MAST4, TGFBRAP1, OAS3, OTULINL, SPTBN5, ADAMTS6, SLC35F2, MYBL2, CDK6, ERAP2, AFAP1L1, EDNRB, NEK10, ABLIM1, TANC1, SCAMP1, ZNF813, ABHD17C, FUT8, LY6K, GATA6, HS2ST1, DUSP10, ARHGAP22, DPYD, F2RL1, FBXO27, LEF1, C1orf21, NAPEPLD, METTL9, BCL9, INPP4B, ARRDC3, TOGARAM2, HEG1, LRRC69, PARP14, CAMK4, BRCA2, ZNF512B, MCIDAS, TXNRD1, SLC36A4, PHF8, TMEM62, STYK1, ZBTB6, TIMP4, DIPK1A, CPEB2, EFEMP2, CLMP, ACTN1, CDC42EP3, LYPLA1, SMARCAD1, WDR27, STEAP2, APLN, DCK, KCNQ3, PDE7B, GOLGA7, DNAH2, TMEM192, CASP1, N4BP2, GJA1, HYOU1, SIK3, CDH11, GATA3, ADRB2, ZNF280C, LPP, TCF4, PEG10, BTC, LAMA4, ARSL, GNGT2, ZNF827, SUSD1, GEM, DCBLD2, ANAPC13, DNAJC16, CPEB4, DAPK1, NLGN3, COL8A1, PADI4, FAM171B, ANTXR2, PPP2R1B, TPM2, APC, MRPS10, TNRC6A, RUNX2, PDPR, SYNJ1, PTN, SIRPG, DENND2B, AGA, NGF, ADI1, ELF1, CTTNBP2NL, SEMA3C, GALNT7, SERTAD2, HMGA2, CPED1, CAMK2D, TBC1D16, DPY19L3, FST, CPM, CYP2E1, TENT2, G0S2, MCM2, ADAM10, TNC, ANKEF1, ANKRD50, HYCC1, TFRC, LMNB2, E2F8, KCTD14, NRCAM, THRB, F2R, DTX3, AMOTL1, ARMCX2, RTKN2, AHCYL2, USP13, ARTN, ETV1, HPSE, SLC7A1, FSIP2, ITGAX, ADGRL2, FCGRT, JADE2, IL1RAP, PTX3, KLHL4, PRKACB, GALNT6, CALD1, GSTCD, GLIPR1, ZNF503, SLC14A1, PDGFC, HOXB4, GPR135, KCNAB2, CFH, TSPAN12, SEMA6A, MDM2, ITPR1, MBP, HOXB3, SLC4A7, SPTY2D1, FLG, ARSB, RBPMS, ABCG2, TNFRSF21, PPARGC1A, ITGA10, FILIP1L, ITGA6, NFYC, FOSL2, HLA-DMA, FBXW10, CDK15, TMCC3, WNK4, LIMCH1, ALDH3B1, CHSY3, OPHN1, ZMIZ1, AMMECR1L, TMT1A, SPOCD1, PIK3CA, SLC37A2, GNPDA1, DNAJB14, STRIP2, NR1D2, AIM2, CERS6, CABYR, CYBRD1, TBXAS1, SMG7, ATP10D, HNRNPU, FN1, ZSWIM6, PML, DOP1B, MKI67, PALM2AKAP2, RBPJ, DISC1, SPTLC3, DENND2C, ADAM12, AFAP1, ZNF384, AFF3, POM121, ARID5B, AOX1, SIRPB1, JARID2, ADAMTS12, THUMPD2, MAP1B, COLEC12, SOCS4, ADGRG1, POU2F2, DIP2A, WDR47, ADAMTSL3, MPP2, FPR1, PTPN22, SASH1, F2RL2, H2BC11, ANGPT1, MON2, SLC19A3, EFNB3, IL7R, NAV2, LCTL, SLC25A15, SENP5, PRDM1, SARM1, SLC35G2
Column: mmc2.xlsx-Table_S5-Unnamed_1

Genes (849): FBXO2, WFDC3, TMEM225B, SLC1A7, EPHB2, RAB6B, TNFSF9, CMTM4, NBL1, TMEM150A, C1RL, NME3, UBXN1, EIF4E3, IFITM3, EEF1A2, MISP, RPS6KL1, HIP1R, FIBCD1, NIT1, HYAL3, ATF6B, FBXW4, ADCY5, LBH, ENHO, THEM6, CD14, ALKBH7, CACFD1, FNDC5, FAM50A, ZNF704, CBR4, TMPRSS3, HAPLN3, PPIP5K1, RAP1GAP2, S1PR2, GNAZ, KRT8, GALK1, EPHA10, SMUG1, SYT7, SAPCD2, UCP2, PEX6, EIF4E2, DUSP15, CFDP1, ST6GALNAC2, FBXL15, KLF11, BTBD6, KREMEN1, MMAB, RAB37, PPFIBP2, ARMH4, SEMA3B, LGALS9C, ZNF524, TRAPPC1, TP53I11, CRABP2, C2CD4C, TMIE, SLC48A1, MVK, SRRM3, WDR54, CATSPER1, DBP, CHRNB1, ICA1, TXN2, TMEM92, TALDO1, REEP2, WASHC3, VSTM2L, COL6A1, POLD4, SPNS2, MVB12A, ITGB4, ZBTB42, PALM, FAHD2B, WNT9A, HDAC5, CPQ, WBP2, RNASEK, EML1, ARVCF, DBI, GPR108, ATP9A, DDAH2, PYCR1, B9D1, HOXD1, SLC25A20, CTSV, CCDC85B, ALOXE3, IQCK, COL18A1, MIMS2, ATP2A3, RND1, ALDH5A1, NR2F6, CEBPA, P4HA2, A4GALT, PIH1D1, RARRES2, HES2, TINAGL1, BMP8B, TMEM205, SEPTIN3, IFT74, DSP, CCRL2, SPTBN2, RRAS, RBM38, PANX2, WDR13, ANKRA2, MPG, TPM1, DTX4, EFNA3, PCYT2, TRIM47, CNFN, ANGPTL4, FEZ2, ZSWIM5, FAM81A, BATF, NTNG2, KLHL29, ATP5F1D, B4GALNT1, TIMP1, COX20, OLR1, PTPRU, LMX1B, ZNF219, CDK20, CRYBA2, SHISA5, JUND, MIEF2, LHPP, JAG2, TIGD3, S100A13, LRATD2, CAB39L, HDHD2, SEC14L6, ZFYVE21, STOX1, KRT18, TMEM150C, TRAPPC9, RHOF, UBXN6, CXCL16, KRT34, GUSB, GMPR, SYT12, PLPP6, B3GNT3, TMEM63C, LRRC3, B3GNT4, PCSK6, BRI3, DCXR, TBC1D22A, ANXA8, GP1BB, SUMF1, AP1M2, MEGF6, DUSP8, CYSTM1, OTUD5, ABCD1, SHPK, IFT43, ADIRF, PPM1H, RASGRP2, CCDC22, PTP4A3, ADCK2, FAM53A, MGAT4A, KIAA0040, ABAT, MYOM3, TMEM40, GNAI2, SMIM14, SNCG, FUT1, SLC45A4, ZFPM1, SLC29A4, SMAD6, ADAP2, ABCG1, LHFPL6, P3H3, RASGRP1, IGSF3, ATP10A, MIF4GD, MYZAP, GOLGA7B, FAM209B, ERMARD, CERS4, CYRIA, PCDH1, TTC39A, NPB, GSTZ1, MAGEB2, SMPD2, ACOT13, KCNC4, INSYN1, TTC9, DPM3, TADA3, KLHDC9, MEIS3, PARP16, ABLIM2, PRR36, RPS6KB2, CHCHD5, PDK4, TRIM29, CHMP6, NT5DC2, SAMD10, ZFAND2B, PPFIA3, HES6, SMIM10L1, ISY1, MATN3, LEPROT, CARMIL3, CMTM3, TMEM129, GPC5, COQ7, ADM2, ZNF641, LLGL2, STARD10, UNC5A, NXPH4, SUSD2, ADORA1, PARD6A, TINCR, TFEB, TMEM200B, IFTAP, SFN, RABGGTA, HLA-C, DNAJB2, SIGMAR1, KCNJ12, SH3GLB2, TMPRSS9, HSD17B8, TLCD4, MFSD6, PHLDA3, SDC3, PCK2, PIN4, DMTN, SPACA9, POLR3GL, ASPHD2, CCL26, ZSWIM7, C19orf33, NUP210, MPZ, PPCDC, ODAD1, TESC, PLSCR4, MGAT4B, CAMK2N2, FAM78A, XBP1, SMKR1, IL32, CELSR1, ARRB2, MSMO1, PLA2G4C, KBTBD11, FNDC10, AQP3, H1-10, TOM1, DNASE1L1, ROGDI, KREMEN2, CYSRT1, POLR2I, VPS25, CCDC28B, TM7SF2, BHLHE40, SLC2A3, STAP2, CLDN1, FOXO4, TRPT1, SLC4A11, SLC25A42, TUBA4A, MATK, BLOC1S1, DLK2, MAGEE1, ASPSCR1, LRRC75A, NSMCE2, MAPK11, NEBL, CCDC3, NUDT7, LRP3, DYNLT3, RPS6KA2, TSC22D3, CUL3, HSPB1, PORCN, TMC8, VAT1L, TSPYL4, PLEKHA7, FSTL3, PRAF2, H2AJ, HCFC1R1, F13A1, CXCR4, OGDHL, MAPT, ACVR2B, DHRS1, LMO2, LGALS9B, PIK3IP1, RIMS3, SLC41A3, BIK, VLDLR, C1QL1, METTL25B, PDGFA, ENTREP1, SBK1, CDK2AP2, GPAT2, TLE2, SPINT1, ANXA8L1, EGFL7, CBX7, NFKBIL1, TBX1, DNAJC1, SLC1A4, PLXNB1, HINT3, RAMAC, CTF1, GJB2, NUDT8, CBY1, APLP1, PRSS16, TMEM187, GPRC5B, FLOT1, ALDH4A1, SPTB, CGB7, TLCD1, TTYH2, KLHDC3, ANKRD2, SLC22A17, ADGRA2, ADTRP, PSPN, GGCT, LYSMD4, SDHAF1, MYO1C, TMEM132A, PRPF40B, CCDC167, ARRDC1, SAMD11, HLA-F, PSMB6, PKDCC, PTRH1, SLC12A7, YPEL2, LIMS2, APOL1, TP53INP2, ACAT2, TYMP, SAT1, YPEL1, PBXIP1, GLIS2, STX11, GFUS, RAB3IP, HES7, CXXC5, NPR1, RHPN1, PHOSPHO1, AK7, MAN1C1, TMEM223, UGT8, ADGRE2, ASS1, MAGEH1, LNP1, FDPS, MT-ND3, IRF7, LYNX1, TLE6, TPRN, HCN2, LIPH, VAMP2, SERPINA5, ISG15, ETFB, LSR, SHANK2, JOSD2, ATP13A2, BCAT2, TNNT1, ZBTB46, ANG, GMFG, CPNE5, ZBTB22, CRNN, CAMSAP3, PRKCZ, RASSF7, KCNJ4, NTN1, GPX4, PDGFB, KCNK6, CHMP2A, PGLS, SEMA4F, RMND5B, FN3K, APEH, KAZALD1, TNFSF12, GDPD1, BORCS5, HHAT, HID1, ZNHIT1, BBS9, CPT1A, C12orf57, PCBD1, DRAM1, IFITM2, MTIF3, HELZ2, VSIG10L, SLC43A2, RNPEPL1, CLIC6, TAGLN2, OPLAH, INPP5J, FURIN, C17orf100, NRTN, PMEPA1, NFKBIE, JUNB, CARD11, ZNF397, GUCY1B1, LDOC1, CCN5, SLC25A23, FAM234A, MXD4, ATPSCKMT, MVD, TRAM1L1, CRIP2, PTK6, SREBF2, SEMA6B, DLX3, IGFBPL1, GPR173, ENO3, SLC46A3, PXDC1, TMEM120A, HTR1D, PID1, SLC27A2, LZTS3, MT-CYB, NTMT1, MMP15, FDFT1, SYNC, SCN9A, NDRG2, SLC50A1, NCF2, PTRHD1, PROSER2, RHOV, ZBTB7A, NYAP2, TNS4, KCTD11, EIPR1, FAM241B, MPND, PLAAT3, AKR7A2, GIPR, PDZD7, ETHE1, ALDH1L1, ADAMTS7, LGMN, ARHGEF16, ARID3A, PIGU, HAGH, RAP1GAP, GCA, COL1A1, DRGX, DHCR7, DBNL, DOK7, NUDT22, GLP2R, NUDT14, B4GALNT3, SNX17, SLC25A1, VASN, SLC29A2, ALDH3A2, MICA, LAGE3, BAG1, CSPG5, GRHPR, MYORG, SDR16C5, PPOX, LYL1, FGFR3, ABCG4, ZFPL1, KRT17, ADGRL1, NDUFB7, INHBB, LZTFL1, FKBP8, RAMP1, ADRA2C, C15orf62, TMEM161A, JPH2, SYNGR2, ECM1, SYNGR3, OCEL1, PPP4R4, SLC6A8, TSR2, STX10, PLPBP, KCNQ4, SIX5, ICAM1, CLDN7, GSTM4, PIR, TMEM52, NSMCE1, IGFBP4, RRAGD, BORCS6, MCRIP2, ODAD3, NKX1-2, CRELD1, BAIAP2L2, GAS6, AQP1, GLB1L, MPP7, SH2D2A, SLC25A45, RPL39L, PQBP1, VASH1, ABTB1, GATA2, CCNH, NDUFS7, COQ5, DTNA, MARCHF2, TDRD3, BAIAP3, GJB3, SPRYD3, BRSK2, TGFB1, EN2, MAGEF1, WNT10A, SACK1H, EBF4, GMDS, B4GALT2, KLC3, ULK1, CRYL1, TSPAN15, MMP24, TMEM8B, EFNA1, MST1R, PRSS3, HLA-A, SGPL1, FADS3, HTRA3, RETREG1, ZNF773, CRACR2B, CTSZ, NUAK1, GKAP1, NKD1, ESPN, PPP1R3F, GPR137, DBNDD1, SPRYD4, NOXA1, EID2, PHLDB3, GALNT16, MAFA, RPL12, RBPMS2, KRT7, PIP5KL1, H2AC20, RAET1G, CFD, ANKRD1, AP3S2, SORL1, CYP2S1, TIMM17B, AKR1A1, S100A10, SCN1B, TMEM38A, C22orf23, UQCRC1, ORAI3, TSPAN33, CROCC, GNG7, RTN4R, TDRKH, YIF1A, MYO5B, TFPI2, SYNPO, TMEM170B, SLC27A3, PPP1R14C, OCIAD2, MT-ATP6, TMEM154, BANK1, MAMSTR, CXADR, HLA-B, MOSPD3, KYAT1, PDXK, RCOR2, MGST2, BICDL1, RBM42, SYNE4, IRF5, TMEM256, ALPP, PDLIM1, PHETA1, OLFM2, H1-0, KNDC1, SHC2, B3GALT6, CLCN5, ARFGAP2, ZC3H6, ARL2, G6PC3, SEPTIN4, PLLP, EID2B, CDH1, PGAP3, EBP, SLC1A1, OPTN, NINJ1, ABCA3, SNAP91, ARHGAP44, FMO5, FIS1, MAD2L2, SERGEF, MMUT, CADM4, CYB5D2, KCNC3, MYCL, TSNARE1, PKP2, BBC3, COMT, LPAR5, ADA, GNAL, PEX7, ABHD11, HOXB9, METTL27, C1QTNF1, PRDX5, SDSL, NEDD9, GRIN2D, PSG4, COQ3, HSD11B1L, ALOX12B, VCF2, PYM1, RALGPS1, ARHGAP45, METRNL, VPS28, LMBRD1, TRMT112, PLEK2, ARV1, CCL5, EMX1, PIGV, KLF13, TMEM37, MRPS18A, TSPAN2, LFNG, PPP1R13L, CDS1, TBC1D7, TCEA2, PIGZ, TFCP2L1, PFN1, ANO7, ANKRD9, CTNS, PDE9A, ADAP1, DHRS2, GRTP1, EPOR, FSCN1, PIGP, MRPL28, TPPP, PRPF38A
Column: mmc2.xlsx-Table_S5-Unnamed_6

Genes (1225): HSPH1, TPM4, E2F7, CGAS, NCAPD2, CEP104, UGT2A3, PAK1, ELF3, ZWINT, ULK4, NEK2, SASS6, MATN2, FGFR4, CLPTM1L, NEXN, RRM2, CDC42SE2, HMGB3, PSMC3IP, MRAS, CENPQ, LSM2, UBE2C, ARHGEF2, UBIAD1, ZNF215, KPNA2, CRISPLD2, HSPA1B, CNN1, PIP4K2C, ZNF562, SPPL2A, TMTC4, CNN2, ILDR2, POLE, SAA1, ZNF358, ID2, CAP1, WDR5, XRCC2, TFAP2C, ZWILCH, SIDT2, SERINC2, PPME1, MCM8, FANCA, PLPP6, KLF11, TPD52L1, SLF1, COQ5, MAP3K21, MAGOHB, PTTG1IP, CENPF, RASSF1, SLC37A4, SYT16, GOLPH3, ECT2, BAK1, GOLT1B, EXTL3, RFC2, SMG5, LACTB2, NEU1, FKBP1A, MSRB1, SHCBP1, CLDN2, FGFR3, PBK, LRRN4, NACC1, GALNT1, KRT81, MACROH2A1, FPGS, ECHS1, PPP2R3A, CDV3, TBX18, TNPO1, RHBDD2, TNFAIP6, CDCA5, NEDD9, BORA, YES1, TEX30, TASOR2, H2AZ1, DBF4, DHCR7, RNF182, HMMR, SRSF3, PSAT1, BICDL1, GNB2, PHACTR4, ASPM, HS6ST1, NCAPH, LRP3, CDT1, RNF10, APOBEC3B, NCAPG, GPD2, BUB1B, TEDC1, PNPLA3, HIRIP3, TATDN2, TSPYL1, SLC3A2, NSUN2, RIN2, DPM2, KIF4A, MANF, B4GALNT1, LZTS1, CCNB1, C9orf78, BUB1, CIAO1, GSPT1, SLC8B1, EID2, CDK1, IL11, TMEM80, NAA15, EPHA4, ATOH8, S1PR3, FIGNL1, PRKAA2, TUBA1B, NFATC3, CYB5R3, RHOBTB2, MINPP1, DLGAP5, CSRP2, CEP78, G3BP2, RAVER1, YKT6, SLC38A12, WRAP53, PARP16, NPC2, SLC66A2, LMAN1, ATF5, RFLNB, XPO1, AKT2, SLC25A44, TIA1, SPPL3, PRPS2, JPT2, PPP1R13L, GLCE, FHDC1, BDNF, POLE2, YAP1, SMCO4, FEM1A, NVL, CYCS, KIF2C, KALRN, FGFR2, IGSF8, PLA2G15, JADE3, ZBED2, TRIB3, PIGK, POLE4, MYL9, NUP62, TAP1, TARDBP, EIF2B1, LTB, EBP, RAD54L2, JRKL, AGPAT4, SDC4, CTPS1, PSMD14, MDFIC, EIF2S3, PDHX, TIMM21, SRPK1, STMN1, PIGZ, KREMEN1, EDN1, CMTM3, ANKRD37, ECH1, TBCD, KCTD18, DUSP1, DEXI, ZNF823, PRKN, RRP1B, WFS1, RTL3, SIK2, DIAPH3, MIS18BP1, LMO4, DCAF11, TROAP, MGAT2, RABEP2, ASF1B, FANCD2, TRIM59, RNASEH2A, IRS2, FGFR1, RAD51AP1, GMDS, NEMP1, TNFRSF21, DTL, RIPOR1, WDHD1, RABIF, NUCB2, CDC25C, MPP1, IFFO2, ADISSP, MIEF2, UBE2S, OIP5, RMI1, ID1, CERK, SRI, PIGW, MAP3K7CL, FBXO17, GAS2L3, C1orf159, RAF1, B3GALT6, SF3B4, CCDC18, DBR1, TEX264, GPKOW, MOB1A, SLC44A3, SLC16A13, GNPDA1, GGH, DENND10, EIF4G1, FEN1, IL1R2, BAAT, TOPBP1, PIF1, CCND3, KCTD5, DNAJC30, CPAP, NDUFB7, FAM20B, PPP6R3, HPS3, SCO1, TAGLN, PLS1, GNE, TOMM34, NIPAL3, GALNT14, SLC17A5, PPP2R2A, CABLES2, NUP155, LRRC8B, C4orf46, LRRC37A3, SMARCE1, CHERP, MIA2, STRADB, NADK2, CPNE8, PSG3, MAGEF1, LRR1, PIGU, MBD3, BACE2, NUDT1, RHNO1, UBE2A, ZDHHC23, TLCD4, USP28, ZNF619, AGPS, ENAH, CTSV, LPAR1, SF3B3, NAF1, WASF2, MRPL37, EFNB2, CDCA2, DNAJC9, XPO5, CORO7, TRIM6, GLIS3, KNTC1, KMT5B, MCM2, RFC5, STK38, SPC25, ATRNL1, SEMA5A, PRMT3, BCAR3, CHORDC1, ABHD5, PSKH1, ATP6V0A4, BZW1, PKP2, RIMS2, ERLIN1, RAD18, SPDL1, SH2D4A, KIF14, TAGLN3, BCL2L12, TFCP2, PIGC, NARS2, CENPU, EME1, SUV39H1, RAD54L, NDE1, HYAL2, CDCA7, IDH1, SNTB2, FAM110A, DNA2, UBE2B, KCTD12, ERI2, VANGL1, DUSP9, TTK, YWHAH, ATF2, ST3GAL1, ZNF700, PRR5L, CBX2, LNPK, INCENP, GPAT3, CKAP2, MAL2, FNBP1L, WDR82, PRXL2C, SLC16A12, DPM1, CENPA, ST7, ANP32B, NUDT11, CARNMT1, RRS1, GFM2, ZNF101, YWHAZ, SOCS2, ALDH1A1, CENPI, TCOF1, HNRNPR, SYNE2, RALY, UBE2T, AUTS2, NUP43, WDR81, ARHGAP11A, FSTL1, PLAGL2, CHST9, ZNF14, NDC80, LYPD6, FOXM1, ABHD3, ZNF93, C1orf116, LCP1, ALDH1B1, POLA1, GALNT10, ARHGEF5, NPTX2, RFC3, DCAF16, STAM2, CCSAP, SKA2, SNX17, MTBP, KCTD10, GLO1, FRMPD3, GTSE1, LRRFIP1, UCP2, ZNF611, SGPL1, CASZ1, RMI2, GINS4, API5, ZNF492, ABHD17B, TBC1D5, MTFR2, RBM47, E2F3, RPP25L, TUSC1, SNX3, RRAS, PAPSS2, DPP4, GRB2, SH3TC2, PTTG1, SLC7A5, SLC16A1, BICD2, ATP11C, ARHGAP19, UBE2Q2, E2F2, MND1, ZNF583, OSBPL2, AIF1L, TMUB2, DEPDC1, SGO2, ADPGK, NNMT, GPC4, SPTLC2, TEAD2, HAUS1, ULBP3, CRB3, ZNF486, SEMA7A, TGFBR1, IFRD2, SLC7A1, VOPP1, TMEM86A, TMEM139, C2CD3, AXIN2, HFE, SCN8A, CCT7, ZNF714, ZNF275, VARS2, TMEM201, SHMT2, EPOP, USP1, AMPD2, MFAP5, DNM2, NCAPD3, ATL2, SYNC, ATP6V0E1, DCAF12L1, ARID3B, ZNF124, TPX2, APLN, TLL2, PRRC2B, SPIN4, ITGB1, BORCS8, PPM1D, STK17B, NUAK2, PXDNL, TFDP1, NUDT5, RANBP1, DUT, CENPK, AFG2A, MELK, KIF22, PORCN, ASRGL1, E2F8, CINP, CEP15, BRCA1, CTTN, PMP22, METRNL, TICRR, NABP1, DDIAS, ZNF45, UGT1A6, RRM1, CHML, ZBTB2, KLHL23, ZBED3, ESYT1, SMO, TMEM184B, TAF9B, MPHOSPH9, MRPS23, SNAI1, MMS22L, RAP1GAP, SEMA6A, TMEM237, HJURP, KIF20A, ITGA3, ZNF569, ACTN4, POGLUT3, PSG1, CADPS2, CENPE, GNA11, CDKN1C, ESPL1, ICAM3, AMPH, B4GALT4, PROSER1, FANCB, PLK1, JMJD8, FOXJ2, KIF11, GINS2, ZNF106, CBX1, ZNF71, ARHGAP40, TUBB2A, FAM120A, TCFL5, UNC13B, LSM5, TUBB, RTTN, PPIH, FAM111B, MLH1, FTH1, HSPB8, UHRF1, SRM, PRKAG2, SNX5, ZFP91, B4GALT5, HASPIN, RHOA, TUBB4B, DBT, CALD1, AOX1, KNL1, CENPO, TIAM2, BAG4, GLRA2, WDR77, CPD, TTF2, TUG1, TMEM45A, SDHD, EHD2, MEN1, USP22, RBL1, TUBA1C, CNOT10, CLIC4, SPECC1L, ORC1, NEDD1, MCM10, IQGAP3, HAUS3, MIS18A, VSTM1, PLK4, EXO1, KIFC1, ZNF22, CHAF1B, ARMC10, ARID5B, ITPRIP, TENT4A, TLN1, MAD2L1, CCDC146, SMTN, ZFTA, ANO2, CBL, TSPYL4, FANCG, RPL22L1, MMP24, KIF15, EDEM3, LSM4, RTN4R, SLC24A3, NKAP, TRAIP, PIMREG, IL1R1, GCNT2, DSCC1, RILPL2, MIEF1, POLR2C, FNDC3A, TUBGCP3, GTF2A2, PDE11A, ZNF140, BET1L, VAMP3, SURF4, PKHD1, DHX36, SNAI2, NXN, PLCD3, SDAD1, THRB, SKA1, NT5DC2, LRRC8C, GCNT1, DCTD, SYCP2, SPAG5, LMO7, PLEKHG2, ACBD4, TMEM9B, MAP1B, POP5, CEP55, FER, CEP57L1, HAUS5, DNPEP, NASP, TMEM52B, SKA3, CASP2, CUTA, RIPK4, SYT13, ESCO2, GREB1L, PERP, PTER, HSPA1A, AAK1, KNSTRN, DONSON, ANXA3, ITK, FKBP5, WTIP, RB1, MYBL2, DNAJC6, DSEL, MCM4, HADHB, BMPR2, RCOR1, LSM3, ADCY3, XRCC3, MOXD1, ZNF544, SKP2, ERCC3, SPC24, CHAF1A, TACC1, IGDCC4, FANCC, NLRX1, CDC45, RAC1, CDCA3, AP1AR, LETM1, ZNF268, CCNA2, AP1M2, POLQ, UBXN4, BARD1, PRIM2, H2AX, SLC2A1, MTSS2, TIMELESS, FYRD1, RBBP5, METTL16, CCNB2, ZNF559, SPRING1, PDRG1, TRIM14, CCDC34, ARNT2, KIF21B, ADAMTSL1, CEP85, ABCB1, PAFAH2, HACD3, NOD1, ANKRD9, ELK3, CREB3L2, RHOBTB3, SUMO3, PYCR1, CMAS, PEX19, SIVA1, DHFR, H1-10, TAF5L, CDC20, SLC35F3, WNT5A, SYF2, EML4, TIMM22, C21orf58, SLC23A2, SGO1, GLIPR1, GPRIN1, CDH4, CDK2, IVL, NRGN, M6PR, CTDSP1, VASP, GPAT4, FAM124A, MAPK9, NUP205, CNOT9, CHUK, TEAD1, HROB, SLC25A38, CHAMP1, SLC20A2, SEPTIN8, ZXDB, CLSPN, TSEN15, SYNJ2, DBF4B, SAV1, BIRC5, USP40, HAUS6, CCNF, ADPRHL1, NRAS, NDFIP1, ERI1, PABIR2, CCNI, DARS2, CASKIN2, CHPF, RRP36, USP13, KIF18A, BRI3BP, NUP188, HNRNPH3, RNF14, TMEM192, KITLG, SPAG1, CENPM, CRYBG2, RFWD3, ZNF440, SMC4, ADAMTSL4, OSMR, CDC23, CENPW, NT5DC3, CKS1B, CDH17, SLC12A2, CAST, EPB41L3, ZNF670, ACTG1, SPMIP4, CD81, ANXA5, TK1, NAA50, TENM2, ERFE, DPY19L4, ATG2A, TEAD3, STEAP3, GULP1, PAXIP1, DCAF15, FAAP24, UCN2, INHBB, NR2F2, EDIL3, CDCA8, SNX25, SAMD11, RACGAP1, PCLAF, ANKRD2, PDPR, SLC25A5, NCAPG2, PLEK2, UHMK1, SMOX, TOM1L1, FBXO5, MKRN1, KLHL30, RAB9B, CKS2, CCDC85C, REEP4, RASD2, POLA2, GINS3, VAMP5, MTERF3, S100A2, PSMB5, SLC36A4, SMAGP, CACYBP, BIRC2, ZNF473, TMEM97, RNF38, CDC25A, CDKN3, ASB1, CAPRIN1, ETS2, ARPC5, EHHADH, FECH, HADHA, DAB2, CMTM7, SLC10A3, ATAD2, SCRN2, CHTF18, CROT, LMCD1, ASB2, QSER1, GINS1, E2F5, DEK, GRK2, FAM114A1, CYB5R4, VRK1, CKAP2L, SMC2, SERTAD4, SH3GLB1, SELENON, ZNF772, HAT1, PIM1, SP2, FPR1, USB1, KIAA1549, EMSY, SERINC5, SLCO4C1, ATPSCKMT, PIK3C2A, NHSL3, STIMATE, TRIP13, RAD21, NUP107, SCARA3, POU5F1, TP53I11, P3H1, SRPX2, PSRC1, STIL, TRNP1, LASP1, TRIP12, LMNB1, TRA2B, DYSF, BRCA2, DHX37, NUDCD1, MCM7, SLC41A1, CD276, HMGN2, FN3KRP, LIG3, TMEM158, KIAA0513, MON1B, TAGLN2, F3, TCF19, NETO2, PACSIN3, SNRPA1, GTPBP8, TSPAN13, DYNLL2, HACD2, SLC35G1, CEBPA, FGF1, HIPK3, ZNF85, CANX, DOCK2, TONSL, CKAP4, CCDC80, RNF26, ZNF879, EPN1, CIP2A, RANGAP1, COLGALT1, MRE11, VSTM4, MROH6, PDZK1, SLC25A23, PLPP1, NME6, FANCI, PASK, COL12A1, KIF20B, CREB3L1, TEDC2, ASF1A, LEPROT, CCNE2, CASQ1, MAPKAPK2, FOLR1, TRPM2, CTSC, NTM, TSKU, ELL2, SF3B5, RNPEPL1, MDC1, ELF4, WWC2, MEX3D, HELLS, TMSB4X, GPAA1, ROR2, MPC2, AURKB, VKORC1L1, MNS1, ERCC6L, TMED8, TLCD3A, SNTA1, TACC3, ZNF250, RECQL4, HS2ST1, ANKRD1, SERTAD2, TSPAN2, CSK, NTNG1, GAL3ST1, NEIL3, AIG1, ARRDC1, MBOAT2, CRY1, CIT, C6orf132, LARS2, PDGFRB, TMEM109, GMNN, FLRT3, WDR76, TOP2A, DERL3, NDC1, KIF18B, IRS1, DUSP8, PIGS, TMEM200B, TOP3A, TMPO, TTLL4, STX2, SCARB2, EPHA2, SCAMP2, HNRNPA0, ATP5MC1, PECR, GJB4, AURKA, FANCF, CTTNBP2NL, C18orf54, TNFRSF19, ZNF74, PSPC1, MASTL, SPTSSA, EZH2, ATAD5, NPPB, MRPL49, CGGBP1, FIRRM, SCD5, ELK1, F2RL1, SACK1D, SLC45A3, ORC6, ATP10D, CEP20, VAV3, TRAM1, STYXL1, WDR7, CPSF7, RPS14, ZNF114, RNF141, CD164, CTDNEP1, L1CAM, WEE1, ZNF41, B4GALNT2, SOWAHD, EXOC5, RBMS2, POLD3, TCEA1, ZDHHC7, MCUR1, PRR11, MVK, PTMA, ENC1, MLEC, PITRM1, USP38, XXYLT1, SLC35C1, HMGB1, RASSF3, RFC4, CDC73, STARD3, PKN3, CCDC86, GTF2F1, ZNF395, HIP1R, GCLM, DEPDC1B, APBB2, FLOT1, PFKFB3, RNF144A, CD24, ANKRD13A, BLM, TAX1BP3, ANLN, MKI67, NUF2, FOXL1, MMP15, INAFM2, ID3, HMGB2, CFL2, WDR62, H6PD, PML, KLHDC7A, PALM, TOR2A, SNRPB, G3BP1, SLC35A4, GPRC5A, MSANTD4, LPP, SHPK, CSRNP2, PRPS1, KLHL8, GLRX5, HDGF, BUB3, STK24, SLC61A1, SWAP70, PKMYT1, PSG5, GPR161, CDC6, BRIP1, PDLIM5, PAK2, CENPN
Column: mmc2.xlsx-Table_S5-Unnamed_12

Paper: PMC11387257 (part 1 of 2)
